Paper: PMC3458933
Source: Rummagene, which extracts columns of genes from supplementary tables. Genes are given as human symbols even where the study used another organism, and not in the table's order.

Column: 1742-2094-9-111.nxml--Gene
Caption: Since we have shown that WNT-5A-induced signaling to ERK**1**  Inhibition of MEK1/2 by SL327 blocks WNT-5A-induced expression of matrix metalloproteasesIL1βIL6IL12TNFαCCL7CCL12COX-2CD40CD69MMP9MMP13
Genes (7): MMP9, PTGS2, CD40, MMP13, IL6, CD69, CCL7
